Paper: PMC3797556
Gene lists read by software from the paper's tables and supplementary files (Rummagene). Names were converted to human gene symbols, whatever the organism studied; row order is not kept.

Column: cam0002-0021-SD2.xlsx-Supplementary_Table_2-Supplementary_Table_2; cam0002-0021.nxml--Unnamed_0
Caption: P-values associated with gene expression levels, stratified by cluster group and KIT/PDGFRA genotype
Genes (14): CD34, CDH2, HIF1A, IGF1, IGF1R, IGF2, INSR, IRS1, IRS2, KIRREL3, KIT, LHX2, NEFL, PDGFRA
